Paper: PMC6425286
Gene lists read by software from the paper's tables and supplementary files (Rummagene). Names were converted to human gene symbols, whatever the organism studied; row order is not kept.

Column: etm-17-04-2715.nxml--Genes_2
Caption: normal controls were obtained. All DEGs were ranked in descending order of their P-values (**Table I**)  Differentially expressed genes (DEGs)CXCL3MORC4C3SERPINE11NPTN-IT1PTGS2CXCL6SGK1CXCL8S100A8TNFAIP3LIFCXCL1FOSB1CCL20IL-6SOD2TNFAIP6PTX3S100A9CCL2S100A12MFAP5EGR1FOSFOSBSERPINE1FOSB2EGR11FOS1ZBTB161HBM2RPS4Y1
Genes (23): AHSP, BLVRB, BPGM, CHRDL2, CSF3, CXCL11, DMTN, EPB42, GCH1, HBM, HEMGN, KRT1, PLA2G2A, SELE, SLC19A2, SLC25A39, SNCA, STRADB, TENT5C, TRIM58, UCP2, XK, ZBTB16

Column: etm-17-04-2715.nxml--Genes_3
Genes (25): C3, CCL2, CCL20, CXCL1, CXCL3, CXCL6, CXCL8, EGR1, FOS, FOSB, IL6, LIF, MFAP5, MORC4, PTGS2, PTX3, RPS4Y1, S100A12, S100A8, S100A9, SERPINE1, SGK1, SOD2, TNFAIP3, TNFAIP6
